Source: Rummagene, which extracts columns of genes from supplementary tables. Genes are given as human symbols even where the study used another organism, and not in the table's order.

Genes (8): CCL2, CCL5, CXCL10, ICAM1, IL6, IL6R, TIMP2, TNFRSF1A
Column: 41467_2024_46283_MOESM4_ESM.xlsx-Supplementary_Fig_8-Unnamed_7

Paper: PMC10923831
